Paper: PMC8698008
Source: Rummagene, which extracts columns of genes from supplementary tables. Genes are given as human symbols even where the study used another organism, and not in the table's order.

Column: animals-11-03535.nxml--Haplotype
Genes (21): B9D2 BCKDHA CASR COQ8B EPCAM ERF LAMA1 MEGF8 NDUFV2 PIEZO2 PIGF POGLUT1 PPP1R21 RYR1 SMG9 SPINT2 TGFB1 TIMM50 TIMMDC1 TTC7A XRCC1
